Paper: PMC7201932 (part 1 of 2)
Gene lists read by software from the paper's tables and supplementary files (Rummagene). Names were converted to human gene symbols, whatever the organism studied; row order is not kept.

Column: JEM_20191499_TableS3.docx-0-Gene_ID
Caption: and HOXB3 of the DEGs, further accounting for the increased osteogenesis in affected cells (**Table S3**)  shows β-catenin (CTNNB1) upregulation and changes of downstream target genes in affected cells of Melo-11  Click here for additional data file
Genes (23): APCDD1, CADM1, CD4, COL4A5, CYP2E1, FOSL1, GHR, HOXB4, HOXB7, ID3, JUN, LAMC2, MSX2, OSBPL1A, PCDH9, PITX2, RBP4, SCD, SERPINE1, SHOX2, SMS, SP7, TEAD2

Column: JEM_20191499_DataS2.xlsx-cluster_1-ABCA13
Caption: Analysis of coexpressed genes identified nine clusters in the BMP2(+) condition (**Data S2**)  lists the genes in each cluster generated by degPatterns analysis of RNA-Seq data of BMP2(+) condition  Click here for additional data file
Genes (352): ABTB3, ACAN, ACTC1, ADAMDEC1, ADAMTS10, ADAMTS2, ADAMTS4, ADAMTS9, ADGRF5, AKAP19, ALDOC, ALOX15B, ALPL, AMOT, AMPH, ANGPT4, ANGPTL7, ANKEF1, ANKFN1, ANPEP, ANTXR1, APOL2, APOL4, ARHGEF19, ARK2C, ASAP1, ASIC1, ASPN, ATG10, ATOH8, BAALC, BAMBI, BEND5, BMP3, BMP6, C12orf60, C1QTNF1, C1QTNF5, C2orf72, C5AR2, CACNA1G, CADM3, CAPN5, CCDC3, CCL28, CD302, CD320, CD81, CDH15, CEMIP2, CERS6, CFD, CHI3L2, CHST6, CHSY3, CKB, COL11A1, COL21A1, COL3A1, COL7A1, COL9A2, COL9A3, COLGALT2, COMP, CORIN, CORO6, COTL1, CPM, CPN2, CPNE5, CRISPLD1, CRLF1, CRTAP, CRYAB, CTHRC1, CTSK, CUBN, CX3CL1, CYP7B1, DAAM2, DAPK2, DCHS1, DCN, DDX41, DENND2A, DIO2, DLX5, DLX6, DPT, ECM2, EDEM3, EEF1B2, EEPD1, EFHD1, EFNA1, ELL2, ELOVL5, EMID1, EMILIN1, ENAH, ENC1, ENPEP, EPHA2, EPHA3, EPHB6, EVA1C, F2RL3, FABP5, FADS1, FADS2, FAM131C, FAM13A, FAM180A, FAT3, FAT4, FBL, FBLN2, FGFBP2, FGFR3, FKBP11, FKBP14, FKBP5, FMOD, FOXN3, FZD1, FZD5, FZD8, GALNT6, GHR, GLDN, GPM6B, GPRC5B, GYG2, HAS3, HCK, HEY1, HHIP, HIF3A, HILPDA, HOMER2, HS3ST1, HTRA1, IBSP, ID1, ID3, ID4, IGFBP6, IL11RA, IMPDH1, IMPDH2, INSC, ISM1, ITGA10, ITGA4, ITGA9, JAK3, KCNE4, KCNJ8, KCNK3, KCNS3, KCTD12, KCTD15, KLRC1, KLRC3, KREMEN1, LAIR1, LAMB1, LBP, LCTL, LEP, LEPR, LGMN, LIMD2, LINGO1, LOX, LPCAT1, LRP4, LRRC15, LSP1, LUM, LZTS1, MAOB, MAPK12, MASP1, MCAM, MCU, MDFI, MEF2C, MELTF, METRN, MFRP, MFSD2A, MGLL, MGP, MICAL1, MICOS10-NBL1, MID1, MLEC, MMP13, MMP28, MMP7, MSLN, MSN, MXRA5, MYDGF, MYL3, MYO10, NBL1, NDNF, NDRG4, NECTIN1, NEDD9, NES, NFIA, NID1, NIM1K, NOG, NPTXR, NPY2R, NYAP1, OGN, OLFML2B, OLFML3, OMD, P4HA3, PAICS, PAM, PAPSS2, PCDH9, PCOLCE2, PDE1A, PDGFD, PDGFRL, PDIA4, PDIA5, PDK3, PDZRN3, PGGHG, PKDCC, PLB1, PLOD1, PLPP4, PLPPR3, PLXNA2, PODXL, PPP1R14A, PPP1R3B, PRELP, PRLR, PRTG, PRUNE2, PTH1R, PTK2B, PTN, PTX3, RAB13, RAC3, RARB, RASL11B, RCOR2, REEP1, RGS16, RPL12, RPL21, RPL22L1, RPL35, RPS13, RPS2, RPS23, RPS24, RPS26, RPS27A, RPSA, RTN4RL1, RUNX3, S100A4, S1PR1, SAA1, SAA2, SAA2-SAA4, SAMD11, SAMHD1, SCARF2, SCD, SCN1B, SDC2, SEC14L1, SEMA4B, SERINC2, SERPINA5, SERPINF1, SESN3, SFRP1, SHF, SLC17A9, SLC38A4, SLC38A5, SLCO2A1, SMAD6, SMAD9, SMOC1, SNCAIP, SOCS3, SORBS1, SOX18, SOX8, SOX9, SP7, SPNS2, SRFBP1, SSR1, STARD8, STEAP4, STON1, STON1-GTF2A1L, SULF1, SYN2, SYT8, TAMALIN, TBC1D4, TBX3, TBXA2R, TENT5B, TET1, TF, TIMP4, TLDC2, TMEM150C, TMEM59L, TMT1A, TNC, TNFRSF19, TNNT3, TRAF1, TRIM17, TRNP1, TSC22D3, TSHZ1, TSPAN11, TSPAN15, TSPAN18, TSPAN7, TSPOAP1, TXNDC5, TXNIP, VEPH1, VIM, VIT, VWA1, WWC1, ZFHX4, ZNF503

Column: JEM_20191499_DataS2.xlsx-cluster_2-AC019163_1
Genes (119): ADAMTS1, ADAR, ADCY7, AGRN, AQP1, ARSB, ATP6V1C2, B4GALT1, BST2, BTN3A1, C4A, C4B, CACNA2D1, CALR, CCL5, CDH6, COPB2, CSF2RB, DDX60L, DEPTOR, DGLUCY, DHX58, DTX3L, ECRG4, EIF2AK2, EPHB2, EXTL1, FILIP1L, FKBP9, FRMD4A, FRMD6, FST, GALNT16, GASK1B, GBP1, GOLM1, GRAMD2B, GTF3C6, GUCY1B1, HAS2, HEG1, HELZ2, HFE, HLA-A, HLA-B, HLA-C, HMGCS1, HTR2A, IFI27, IFI35, IFI44, IFI44L, IFI6, IFIT1, IL7R, IRF7, IRF9, ISG15, KCNK2, KRT34, LAP3, LGALS3BP, LIMA1, LRRC17, LRRC32, LY6E, MAF, MX2, NANS, NAP1L3, NPEPL1, NRXN2, NUAK1, OAS2, OAS3, P2RX6, P2RY6, PARP10, PARP9, PDE11A, PDE5A, PDIA6, PLEKHG4, PLPPR4, PLSCR1, PROCR, PRPS1, PXDC1, RIGI, RIMS4, RTP4, SAMD9L, SCFD2, SEL1L3, SEMA3C, SERPINI1, SGCA, SGCD, SHFL, SHISA5, SMAD3, SMYD3, SPCS3, SPOCD1, SPOCK1, SRM, SSR3, STAT2, TNFSF13B, TPPP3, TRIM14, TRIM22, TRIM69, TUBB3, UACA, USP5, VGLL3, WNT2, XAF1

Column: JEM_20191499_DataS2.xlsx-cluster_3-ABAT
Genes (155): ACE, ACTA2, ACTN4, ADAMTS7, ADGRD1, ANGPTL1, ANGPTL2, ANK1, ANK3, APELA, ARHGAP28, ARHGAP31, ATP1B1, B2M, CCDC158, CCDC92, CD200, CD24, CD4, CDKN2C, CHN1, CHPF, CHRDL2, CKAP4, CLEC3B, COBLL1, COL11A2, COL12A1, COL1A1, COL1A2, COX7A1, CPZ, CRIP1, CSPG4, CSRP2, CTPS1, CTSD, CTSO, CYB561, DIPK1A, DUSP10, DYSF, EEA1, EFEMP2, EGFL6, EML1, EML4, ENPP2, ENTPD3, EPYC, ERLIN1, ESPNL, EXOSC7, FBXL22, FKBP10, FOCAD, FOLR1, FRAS1, GABRA3, GJA1, GPAT2, GPR78, GRIK2, HECW2, HEY2, HLA-DMA, HS6ST1, HSD17B6, IFITM10, IGDCC4, JAG1, JHY, JPH2, KCTD10, KIAA1671, KLF2, KLHL3, LCNL1, LFNG, LGALS1, LRRC3, MATCAP2, MATN2, MEPE, MXRA8, NCAM1, NHERF2, NID2, NOTUM, NPM1, NPR3, NRN1, OLFML1, P3H1, P3H3, P4HB, PALMD, PCDHB2, PCOLCE, PDLIM1, PDZD4, PEG10, PIK3R3, PITPNM3, PON2, PPIB, PPIC, PRTN3, PTGDS, RAB7B, RCN3, RPL10A, SCG2, SCN1A, SCRG1, SEMA3B, SERPING1, SERPINH1, SEZ6L2, SGCE, SLC44A3, SLPI, SMCO4, SMO, SMYD2, SNX22, SOCS2, SORT1, SPARC, STON2, STXBP6, SUSD2, SYCE1, SYNDIG1, SYNPO2, SYTL2, TAFA5, TCN2, TCTN3, THBS4, TJP2, TMEM108, TMEM119, TMEM35A, TMEM37, TP53I11, TUBA1B, TUBA1C, TUBB2A, TUBB2B, TUBB6, WDR27, WWP2, ZNF704, ZNF714

Column: JEM_20191499_DataS2.xlsx-cluster_4-AC005056_1
Genes (230): ACTN1, ACVR2A, ADAM12, ADAM19, ADAMTS12, ADAMTSL1, ADGRA2, ADPRM, ADRA1D, AHNAK2, ALDH1B1, ALPK2, AMOTL2, APP, ARHGAP23, ARHGAP26, ARHGAP29, ARL4C, ASS1, BASP1, BCAM, BCAR3, BGN, BST1, C1orf198, C5orf46, CALCOCO1, CAP2, CAPS, CCDC80, CCKAR, CCL2, CCN2, CFI, CGNL1, CILP2, CLDN14, CNN1, CNTNAP1, CNTNAP3, CNTNAP3B, COL14A1, COL16A1, COL18A1, COL4A1, COL5A1, COL5A3, COL6A2, COL8A2, COLEC12, COMMD6, CPE, CPNE2, CRABP2, CRIP2, CTNNBIP1, DACT1, DAPK1, DENND2B, DIRAS1, DLG3, DLG4, DMD, DMPK, DPYSL3, ECM1, EEF1A1, EEF2, EFEMP1, EHBP1L1, EIF3F, EIF4EBP1, ELN, FABP3, FAM219A, FBLN5, FBLN7, FGFR2, FLNC, FMN2, FNDC1, FOXS1, GAP43, GAPDH, GARRE1, GAS7, GDPD5, GLG1, GLIS2, GPT2, HAPLN3, HCFC1R1, HEPH, HIC1, HMCN1, HOXC4, HOXC8, HSD17B14, HSPB7, IGF1, INHBB, INHBE, IRAG1, ITGA7, ITGA8, ITGB2, IVNS1ABP, JAM2, KCNAB1, KCNQ5, KCNS1, KIAA1755, KRT14, KRT16, KRT19, KRT7, LAMA4, LBH, LIMS2, LMCD1, LMO4, LMOD1, LOXL2, LOXL3, LRP5, LRRC75B, LSAMP, LTBP2, LTBP4, MAP1LC3A, MAPK11, MED15, MEST, MFAP2, MICAL2, MKX, MMP11, MN1, MRGBP, MRGPRF, MTCL1, MYADM, NATD1, NCKAP5, NFKBIL1, NRXN3, NTF3, P4HA2, PABPC1, PAK3, PALM, PCK2, PCSK7, PDE1C, PDZD2, PIK3IP1, PKP1, PLAC9, PLAU, PLD4, PLEKHG3, PLOD2, PLOD3, PODNL1, PPDPF, PRKAR1B, PRKCSH, PRSS12, PRSS53, PSAT1, PTGIR, PXDN, RABGAP1, RALGDS, RAMP1, RARRES2, RBM24, RDH10, RGS4, RIMS1, RIMS3, RPL28, RPL3, RPL35A, RPL41, RPS9, SCUBE1, SEMA5A, SERAC1, SERPINB7, SERTAD4, SH3BP5, SIAH2, SLC25A6, SLC27A1, SLC29A1, SLC2A1, SLC2A4RG, SLC38A3, SLC8A1, SLIT3, SMOC2, SORCS2, SPEG, SPINT2, STING1, SULF2, TAGLN, TEK, TENM2, TES, TGFB1I1, THBS2, THBS3, THSD4, TINAGL1, TMEM130, TMEM240, TNFRSF11B, TNS1, TP63, TPD52L1, TPM2, TRH, TRPA1, VCAN, VEGFA, VLDLR, WARS1, WSB2

Column: JEM_20191499_DataS2.xlsx-cluster_5-A2M
Genes (360): ACVRL1, ADAM23, ADAM33, ADAMTSL3, ADAMTSL4, ADARB1, ADGRG6, ADIRF, ADSS1, AEBP1, AFAP1L1, AGMO, ALCAM, ALDH1A1, ALDH1A3, ALDH2, ANO1, APBA1, APLP2, ARHGEF4, ATF5, ATG9B, AUTS2, B3GALT2, B4GALT5, BAIAP2, BHLHE41, BICC1, BMP4, BNC1, C12orf57, C1QTNF3, C1R, C1RL, CA9, CAPG, CARHSP1, CCN4, CCN6, CCNI, CD99, CDC42EP5, CDH11, CDH4, CDK18, CERS1, CHRDL1, CLIC3, CLMB, CLMP, CLTCL1, CLU, CMIP, CNTNAP2, CORO2A, COXFA4L2, CPAMD8, CPXM2, CSMD2, DACT3, DEPP1, DKK3, DNAJC22, DNM1, DOK5, DRP2, DUSP15, EEF1G, EIF3L, EMP2, EMX2, EN1, ENG, ENO2, EPB41L2, ERG, ERRFI1, ETS1, EVA1B, FAM162B, FAM171A2, FAM43B, FBLN1, FGD6, FGF11, FGL2, FHL1, FHOD3, FIBIN, FLT1, FMNL2, FRMD4B, FRRS1L, FXYD5, GALNT10, GAREM2, GDF7, GFOD1, GGT5, GPC4, GPRASP1, GRIN2D, GULP1, HAPLN1, HCLS1, HNF1A, HOXB2, HOXB3, HOXB4, HOXB5, HOXB6, HOXB7, HOXC10, HOXC6, HOXC9, HOXD8, HOXD9, HR, HSPB6, HYAL1, ICAM1, ICAM5, IER2, IGF2BP3, IGFBP5, IL17D, IL32, IL4I1, IRF6, ISLR, ITGA5, ITGB4, ITGB5, JAM3, JCAD, KANK1, KIAA1549L, KLHL34, LAMA2, LAMC1, LAMC2, LIAS, LIMCH1, LPAR1, LRRC75A, LTBP3, MALL, MAML3, MAN1B1, MANBA, MARCKSL1, MATN3, MBOAT2, MDK, MECOM, MEIS1, MEIS2, MEOX2, MET, MFAP5, MFGE8, MIA, MME, MMP1, MNMIP1, MOXD1, MRPS6, MTURN, MYOZ3, NACAD, NAV1, NCALD, NETO2, NHERF1, NHSL1, NHSL2, NKX6-1, NLGN1, NOP53, NOS3, NT5DC2, OAF, OSBPL1A, OXCT2, P3H2, PABPC4, PAG1, PAMR1, PAQR8, PARVB, PBX1, PDE3A, PDE4C, PDLIM3, PDLIM5, PEAR1, PIANP, PICALM, PITX2, PKN1, PKN3, PLA2R1, PLAT, PLCB1, PLCD3, PLPP3, POLD4, POSTN, PPFIA4, PPP1R13L, PPP4R4, PRDM16, PROSER2, PRRX1, PTGFRN, PTGIS, RACK1, RARRES1, RASGEF1A, RBP4, RBPMS, RCAN1, REEP2, RFLNB, RGMA, RGS10, RHOJ, RNASE4, ROR2, RPL10, RPL11, RPL13, RPL13A, RPL14, RPL15, RPL17, RPL17-C18orf32, RPL18, RPL18A, RPL19, RPL23, RPL23A, RPL24, RPL26, RPL27, RPL27A, RPL29, RPL30, RPL31, RPL32, RPL34, RPL36, RPL36A, RPL36A-HNRNPH2, RPL37, RPL37A, RPL38, RPL4, RPL5, RPL6, RPL7, RPL7A, RPL8, RPL9, RPLP0, RPLP1, RPLP2, RPS10, RPS10-NUDT3, RPS11, RPS12, RPS14, RPS15, RPS15A, RPS16, RPS17, RPS18, RPS19, RPS20, RPS21, RPS25, RPS27, RPS28, RPS29, RPS3, RPS3A, RPS4X, RPS4Y1, RPS5, RPS6, RPS6KA2, RPS7, RPS8, RPSA2, RRAS, SALL4, SAMD3, SCARA3, SCN3A, SCRN1, SCUBE3, SDC1, SEMA3F, SEMA4G, SERPINA1, SERPINA3, SFRP4, SGMS2, SHOX2, SLC16A3, SLC25A23, SLC29A4, SLC38A1, SLC5A3, SLC7A14, SLC8B1, SLFN11, SLFN13, SLX9, SMIM43, SMS, SOBP, SOD3, SPAG4, SPTBN2, SRPX, SSPN, STAB1, STEAP1B, STMN3, SUSD6, SV2A, SYNE2, SYNGR1, SYT15, TENM3, TENM4, TGFB3, THBD, TLCD2, TLE2, TLN2, TMEM131L, TMEM178A, TMEM200A, TMEM200B, TMEM204, TOX2, TPT1, ULBP1, VSIR, VXN, WDFY1, WNT7B, XG, XYLT1, ZEB1, ZFPM2, ZNF185, ZNF853

Column: JEM_20191499_DataS2.xlsx-cluster_6-A4GALT
Genes (130): ABTB1, AGT, AK4, ANGPTL4, ANKH, ANKZF1, APCDD1L, ARRDC3, ATG14, BCL7A, BDKRB1, BDKRB2, BLVRB, BNIP3, BTG1, C11orf96, CABLES1, CAMK2B, CCL26, CD177, CDKN1C, CDKN2B, CEBPB, CEBPD, CLIC6, CLK1, CNIH3, CPT1C, CUL4B, CXCL6, CXCL8, CYGB, CYP26B1, DAW1, DHRS13, EEF1AKMT3, EFNA3, EGLN3, EHF, F2RL2, FAM20A, FAM20C, FBXO16, FBXO32, FOXQ1, FTL, GAB2, GCLC, GLRX, GNGT1, GPAM, GPR146, GPX3, GYPC, H1-10, HIVEP2, HMGA1, HOXA4, IMPA2, INSR, IRAK2, IRS2, ISM2, ITGA2, JMJD6, KCNG1, KCNJ2, KDM6B, KLF11, KLHL36, LAMA1, LHFPL2, LYN, MAFF, MAP4K4, MORC3, MRPS2, MTFP1, NDRG1, NFATC1, NFKB2, NKD2, NMB, NMNAT2, NPC2, NR1D1, NR4A1, OGFRL1, ORAI3, OSER1, PDK4, PF4V1, PIM2, PIM3, PLPP2, PRDM1, PTGS2, PTPRE, PTPRH, PTPRN, PTPRU, RAB20, RAB3D, RELB, RERE, RFX8, RNF24, RORA, SGK1, SHISAL1, SLC16A6, SLC20A1, SMIM3, SMOX, STAMBPL1, STC1, STEAP2, TAC1, TCF21, TFPI2, TGFBR2, TNFRSF10C, TNFRSF10D, TRIM47, UBC, UPP1, WDR86, WNT5A, WWTR1, ZNF395

Column: JEM_20191499_DataS2.xlsx-cluster_7-ABCC3
Genes (238): ABHD8, ABLIM1, ADAMTS5, ADCY4, ADD3, ADGRL4, ADM, ADORA1, AHRR, AJM1, ALDH3A2, ANKRD29, ANKRD37, APOL6, ARHGEF3, ARHGEF37, ARRB1, ATF3, BEX2, BHLHE40, BMAL2, CADM1, CCL7, CCN5, CCSAP, CD44, CDCP1, CDK5RAP2, CDON, CELF2, CEMIP, CH25H, CHI3L1, CHST1, CLDN11, CLDN23, CMKLR1, COL15A1, CORO2B, CPA4, CSRNP1, CTSB, CTXN1, CXCL16, CYB561A3, CYFIP2, DCBLD2, DDIT3, DDX60, DHRS3, DPP4, DRC11, DSP, DUSP6, DUSP8, EBF3, EGR2, ELL, ENPP1, ESM1, EVA1A, F2RL1, FGF18, FHL2, FJX1, FLCN, FLRT2, FMNL1, FRMD5, FRY, GADD45A, GALM, GALNT18, GATA6, GCNA, GDF15, GDF5, GFPT2, GPR39, GPR68, GPRC5A, GREM1, H2AC6, H2BC5, HBEGF, HERC5, HK2, HLA-G, IER3, IFIT2, IFIT3, IFRD1, IGF1R, IGFBP1, IGFBP3, IL17RD, IL3RA, IL6, INA, INHBA, INKA2, ITGB3, ITGB8, ITIH5, JUN, JUP, KCNH1, KCNK15, KCTD16, KRT18, KRT8, KRT81, KRT86, LACC1, LAMA3, LIF, LIMK1, LIMS1, LOXL4, LPXN, LRRC2, LTBP1, MACIR, MAMLD1, MAP3K7CL, MESD, MFSD6, MOK, MSANTD3, MSANTD3-TMEFF1, MSC, MX1, MXI1, NALCN, NDFIP2, NEK7, NFIB, NGF, NHSL3, NRG1, NSUN7, NTM, NTN1, NTN4, NTRK2, OASL, OLFM2, PAPPA, PAPPA2, PARP12, PARP14, PCDH19, PDPN, PERP, PHF3, PHLDA1, PIEZO2, PIM1, PINK1, PLAAT4, PLEKHA6, PLEKHO1, PLK2, PMAIP1, PMEPA1, POU2F2, PPL, PPP1R15A, PSG1, PTPRK, RAB33A, RASSF7, REC8, RELA, RFLNA, RFX2, RGMB, RIPK4, RNF169, RNF208, RRAD, SARAF, SECTM1, SERPINE1, SERPINE2, SERTAD2, SH3BGR, SHROOM2, SIK1, SIPA1L2, SIRPA, SIX2, SLC14A1, SLC15A3, SLC22A23, SLC2A14, SLC2A3, SLC2A5, SLC6A6, SLC7A11, SMURF2, SNTB1, SNX25, SORBS2, SOX4, ST3GAL6, STAT1, STAT4, SYNGR2, SYT12, TET3, TGFBI, TGFBR1, TGM2, THEMIS2, TIMP1, TIMP3, TIPARP, TKT, TM4SF20, TMEM158, TNFRSF6B, TNXB, TRIM21, TST, TUBA4A, TXNRD1, UBE2L6, UGCG, UHRF2, VCAM1, VOPP1, VPS37D, WBP2, YPEL3, ZCCHC2, ZFHX2, ZFP36L1

Column: JEM_20191499_DataS2.xlsx-cluster_8-ABCA7
Genes (171): ACKR3, ACSM5, ADGRL2, APCDD1, APOBEC3G, APOL1, ARHGAP19, ATP1A3, BANK1, BARX1, BCO2, BEX1, BOC, C14orf132, C2, CARD16, CASP1, CCDC152, CD74, CEP162, CES1, CHL1, CIC, CMPK2, CNNM1, COL4A5, CRACR2A, CREG1, CRLF2, CTSC, CYP1B1, CYP39A1, DCLK1, DDX43, DNAH2, DPYSL4, DSG2, DTNA, EFNA5, EFNB2, EGFLAM, ELAPOR2, ENPP4, EPHA5, EPSTI1, EYA4, F3, FAM13B, FAM174B, FGF5, FHOD1, FLRT3, FOXC1, FUCA1, GALNT1, GATA2, GBP4, GDF6, GLCCI1, GRIK5, H1-2, H2BC12, HCN2, HERC6, HGF, HLA-DPA1, HLA-DPB1, HLA-DRA, HLA-DRB1, HLA-DRB5, HOXA11, HOXA13, HOXA5, IFIH1, IGFBP4, IL7, INSIG1, KALRN, KCNK1, KLF8, LAMB3, LDOC1, LGALS9, LHFPL6, LRATD2, LRIG3, LRRC61, LYPD6, LYPD6B, MAB21L1, MAB21L2, MAN2A1, MARVELD2, MCTP2, MEGF10, MGST1, MIPEP, MMP16, MSI1, MSMO1, MSR1, MSX2, MYO1D, MYZAP, NALF1, NBEA, NDN, NLRC5, NTRK3, P2RX7, PARVG, PAX8, PCDH10, PCDH7, PEG3, PLA2G5, PNMA2, PON3, PRKG2, PSEN2, PTCHD4, PTPRB, RAC2, RASIP1, RCAN2, RPTN, RYBP, SACK1H, SAMD5, SAMD9, SCN2A, SDR42E1, SELENOP, SEMA6D, SERINC5, SERPINA9, SERPINB9, SGIP1, SHOX, SHTN1, SKAP2, SLC25A27, SLC37A1, SLC49A3, SLC68A1, SPATA13, SPINK13, ST6GAL1, STK32A, STK32C, STS, STXBP2, TANK, TBX18, TDRD9, TEAD2, TFRC, THNSL2, THRB, THSD1, TMEM229B, TRPV2, TTLL7, UFSP2, UNC5C, UNG, USP18, ZDHHC15, ZNF385D, ZNF391, ZNF667

Column: JEM_20191499_DataS2.xlsx-cluster_9-AC004080_6
Genes (185): ACKR1, ADH1B, ADPRHL1, AMD1, AOX1, APBB1IP, APOD, APOE, AREG, ARHGEF28, ARSG, ATP2A3, BMP2, BMP8B, BTN3A2, C5AR1, CA2, CARD6, CAT, CCDC68, CD38, CEBPA, CHRNA9, CHST2, CLEC2B, CMTM8, CMYA5, CNTNAP4, CPNE7, CRYBG1, CXCL1, CXCL2, CXCL3, CXCL5, CYP1A1, DHRS2, DIPK2A, DKK1, DLX3, DLX4, DSEL, DUSP1, DUSP23, DUSP4, ENPP5, ENTPD1, EPHA4, EPHX1, EPOR, F2R, FAM117B, FAM43A, FBN2, FEM1C, FHDC1, FRZB, GALNT5, GALNT9, GAS1, GMFG, GNA14, GRPEL1, HAS1, HIF1A, HLA-F, HSD11B1, HSPA2, HSPE1, HSPH1, HTR7, ICOSLG, ID2, IFI30, IGF2, IGFBP2, INS-IGF2, IQGAP2, ITPRID2, KCNIP3, KCNJ15, KIAA1217, KIF13B, KYNU, LPL, LXN, MAFB, MAMDC2, MAP3K5, MCC, MIMS1, MT1E, MT1X, MT2A, MYO1F, MYPN, N4BP3, NAMPT, NAV2, NDP, NEDD4L, NEGR1, NGLY1, NIPAL2, NR2F1, NUCLEOLIN, OLFML2A, OSGIN2, OSR2, PARM1, PAX9, PCSK5, PDE4B, PER1, PF4, PFKFB4, PGF, PID1, PIGA, PLEKHA5, PLIN2, PLXNA4, PPAN, PPAN-P2RY11, PPARGC1A, PREX1, PRKAR2B, PRXL2A, PSMB8, PTGES, RAB11FIP1, RAB27B, RECQL, RENBP, RETSAT, RGS18, RIPOR2, RLF, RNF144A, ROS1, RRAGD, RSPO3, S1PR3, SALL1, SAP30, SASH1, SCARA5, SDC4, SEMA4D, SHISA9, SLC12A7, SLC39A8, SLC40A1, SLC43A3, SLC7A2, SLC8A2, SOD2, SOST, SPON1, SPP1, SRRM3, ST6GALNAC2, ST8SIA4, TBC1D8, TBX15, TFPI, TLR2, TLR3, TMEM100, TMEM132B, TMTC2, TMX4, TNFAIP6, TNFRSF21, TRIM7, TSPYL2, TWIST1, UAP1L1, USP37, VAV3, VIL1, ZC3H12A, ZC3H12D, ZEB2, ZNF423, ZNF804A

Column: JEM_20191499_DataS1.xlsx-cluster_1-ABLIM1
Caption: of which displayed distinct expression trends over the time points (Fig. S4 B and **Data S1**)  lists the genes in each cluster generated by degPatterns analysis of RNA-Seq data of BMP2(−) condition  Click here for additional data file
Genes (104): ALDH1A3, ANKRD29, AQP1, ARHGEF3, C14orf132, CACNA2D1, CALR, CH25H, CLDN11, COL14A1, COL15A1, COL18A1, COL5A1, CPA4, CYFIP2, DACT1, DCBLD2, DIRAS1, DPP4, DUSP6, EMID1, ENC1, ENG, EVA1A, EXTL1, FHOD1, FKBP14, FNDC1, FRMD6, GALNT16, GALNT6, GAP43, GLG1, GOLM1, GRIK5, HAS2, HECW2, HGF, HMCN1, HS3ST1, IL6, INA, ITGA2, IVNS1ABP, JAM3, KCNS1, KIAA1755, LACC1, LCTL, LIF, LMO4, LRRC17, LXN, MAMLD1, MAN1B1, MATN2, MDFI, MEST, MMP16, MXRA5, NCAM1, NECTIN1, NEK7, NES, NGF, NTM, OLFML2B, P3H1, PLA2R1, PLEKHG4, PLOD3, PMEPA1, PODNL1, PRPS1, PTN, RBM24, RCN3, RDH10, RGMB, RHOJ, SAMD11, SCRG1, SEMA3C, SERINC5, SERPINE2, SERPINH1, SGIP1, SGK1, SNX25, SPARC, SPOCD1, SPP1, SSR1, ST3GAL6, SV2A, TET3, TGFB3, TGFBI, THBS2, TIMP1, TP63, TPPP3, UACA, VCAM1
